Paper: PMC8044995
Source: Rummagene, which extracts columns of genes from supplementary tables. Genes are given as human symbols even where the study used another organism, and not in the table's order.

Column: fcell-09-622539.nxml--Gene
Caption: Scientific. Gene expression was measured by real-time RT-qPCR using the primercon assays listed in **Table 1**  Primers and probes or gene expression assays used for real-time RT-qPCRHES5MAPK1MBPNOTCH1NOTCH2NRASPDGFRα
Genes (7): HES5, MAPK1, MBP, NOTCH1, NOTCH2, NRAS, PDGFRB
